Paper: PMC12410091
Source: Rummagene, which extracts columns of genes from supplementary tables. Genes are given as human symbols even where the study used another organism, and not in the table's order.

Column: CJP2-11-e70044-s001.pdf-1-gene
Genes (12): DNMT3A, NF1, NRAS, JAK2, IDH1, ASXL1, STAG2, RUNX1, EZH2, SRSF2, KIT, TET2

Column: CJP2-11-e70044-s001.pdf-2-NPM1
Genes (8): IKZF1, TET2, STAG2, IDH2, NF1, NPM1, NRAS, BCOR

Column: CJP2-11-e70044-s001.pdf-3-TET2
Genes (12): STAG2, BCOR, TET2, ASXL1, KRAS, JAK2, U2AF1, NPM1, FLT3, BRAF, NRAS, MYD88

Column: CJP2-11-e70044-s001.pdf-4-SRSF2
Genes (13): KIT, SRSF2, JAK2, DNMT3A, NF1, NRAS, TET2, IDH1, TP53, KRAS, EZH2, PTPN11, NPM1

Column: CJP2-11-e70044-s001.pdf-5-SRSF2
Genes (12): FLT3, PRPF8, SRSF2, EZH2, IDH1, CBL, NPM1, RUNX1, STAG2, ASXL1, CEBPA, TET2

Column: CJP2-11-e70044-s001.pdf-6-TET2
Genes (16): CBL, CEBPA, RUNX1, DNMT3A, JAK2, ASXL1, KRAS, IDH1, STAG2, ETV6, EZH2, TP53, MPL, NRAS, TET2, NPM1

Column: CJP2-11-e70044-s001.pdf-7-TET2
Genes (14): FLT3, KRAS, WT1, TET2, JAK2, NRAS, NF1, TP53, NPM1, EZH2, DNMT3A, IDH1, MPL, RUNX1

Column: CJP2-11-e70044-s001.pdf-8-CEBPA
Genes (12): NF1, MPL, TET2, NRAS, BCOR, IDH2, SRSF2, TP53, KRAS, NPM1, ZRSR2, EZH2

Column: CJP2-11-e70044-s001.pdf-9-RUNX1
Genes (10): PRPF8, TET2, TP53, IKZF1, BCOR, NPM1, NF1, EZH2, NRAS, RUNX1
